Paper: PMC7373427 (part 2 of 2)
Source: Rummagene, which extracts columns of genes from supplementary tables. Genes are given as human symbols even where the study used another organism, and not in the table's order.

Column: elife-57861-supp3.xlsx-Human_proteome-Gene_names
Genes (2159): AAMDC, AARS1, ABCA13, ABCC1, ABCC4, ABCD3, ABCE1, ABCF1, ABCF2, ABCF3, ABHD14B, ABI1, ABRACL, ACAA1, ACAA2, ACAD9, ACADM, ACADVL, ACAP1, ACAP2, ACAT1, ACAT2, ACBD3, ACIN1, ACLY, ACO1, ACO2, ACOT7, ACOT9, ACP1, ACP2, ACSL3, ACSL4, ACTB, ACTBL2, ACTG1, ACTL6A, ACTN1, ACTN4, ACTR10, ACTR1A, ACTR1B, ACTR2, ACTR3, ADAM10, ADAR, ADD1, ADD3, ADH5, ADI1, ADK, ADPGK, ADPRS, ADRM1, ADSL, ADSS2, AGK, AGL, AGO2, AHCY, AHNAK, AHSA1, AIDA, AIFM1, AIMP1, AIMP2, AIP, AK1, AK2, AK3, AK6, AKAP12, AKR1A1, AKR1B1, AKR1C1, AKR1C2, AKR1D1, AKR7A2, ALAD, ALCAM, ALDH18A1, ALDH1B1, ALDH1L1, ALDH1L2, ALDH2, ALDH3A2, ALDH6A1, ALDH7A1, ALDH9A1, ALDOA, ALDOC, ALG5, ALYREF, AMPD2, ANKFY1, ANKRD24, ANO10, ANO6, ANP32A, ANP32B, ANPEP, ANTXR2, ANXA1, ANXA11, ANXA3, ANXA5, ANXA6, ANXA7, AP1B1, AP1G1, AP2A1, AP2A2, AP2M1, AP2S1, AP3B1, AP3D1, AP3M1, AP3S1, APEH, APEX1, API5, APIP, APMAP, APOC3, APOOL, APPL2, APRT, ARCN1, ARF4, ARF5, ARF6, ARFGAP1, ARFGAP3, ARFIP1, ARHGAP1, ARHGDIA, ARHGEF1, ARHGEF7, ARIH1, ARL1, ARL3, ARL6IP1, ARL6IP5, ARL8A, ARL8B, ARPC1A, ARPC1B, ARPC2, ARPC3, ARPC4, ARPC5, ARPC5L, ARSA, ARSB, ASAH1, ASCC3, ASNS, ASPH, ASS1, ATG3, ATIC, ATL3, ATOX1, ATP1A1, ATP1B3, ATP2A2, ATP2B1, ATP2B4, ATP5F1A, ATP5F1B, ATP5F1C, ATP5F1D, ATP5ME, ATP5MF, ATP5MG, ATP5MK, ATP5PB, ATP5PD, ATP5PO, ATP6V0A1, ATP6V0C, ATP6V0D1, ATP6V1A, ATP6V1B2, ATP6V1C1, ATP6V1D, ATP6V1E1, ATP6V1G1, ATP6V1H, ATXN10, ATXN2L, B2M, B4GALT5, BABAM2, BAG2, BAG3, BAG5, BAG6, BANF1, BAX, BCAP29, BCAP31, BCAT1, BCAT2, BCCIP, BCLAF1, BDH2, BET1, BGN, BID, BIN1, BKGD, BLMH, BLVRA, BLVRB, BOLA2, BPNT1, BRIX1, BRK1, BSG, BST1, BTF3L4, BUB3, BZW1, BZW2, C10orf90, C11orf68, C1QBP, C1orf198, CAB39, CACNA2D1, CACYBP, CAD, CALD1, CALR, CALU, CAMK2D, CAND1, CANX, CAP1, CAP2, CAPG, CAPN1, CAPN2, CAPNS1, CAPRIN1, CAPZA1, CAPZA2, CAPZB, CARHSP1, CARM1, CARS1, CASP1, CASP3, CAST, CAT, CAV1, CAV2, CAVIN1, CAVIN3, CBR1, CBR3, CBS, CBX3, CBX5, CCAR1, CCAR2, CCDC124, CCDC47, CCDC86, CCN1, CCT2, CCT3, CCT4, CCT5, CCT6A, CCT7, CCT8, CD109, CD151, CD248, CD44, CD47, CD55, CD59, CD63, CD81, CD9, CD99, CDC37, CDC42, CDC42BPB, CDC42EP1, CDC5L, CDH11, CDH13, CDH2, CDIPT, CDK5RAP3, CDV3, CELF1, CEP170, CETN2, CFL1, CFL2, CHCHD3, CHD4, CHID1, CHMP1B, CHMP2B, CHMP4B, CHMP5, CHMP6, CHORDC1, CHP1, CHTOP, CIRBP, CISD1, CISD2, CKAP4, CKAP5, CKB, CLIC1, CLIC4, CLINT1, CLIP1, CLMP, CLTA, CLTB, CLTC, CMBL, CMPK1, CNDP2, CNIH4, CNN1, CNN2, CNN3, CNOT1, CNOT12, CNP, CNPY2, CNPY3, COASY, COBLL1, COL12A1, COL1A1, COL1A2, COL2A1, COL5A1, COL5A2, COL6A1, COL6A2, COL6A3, COL8A1, COLEC12, COLGALT1, COMMD9, COMT, COPA, COPB1, COPB2, COPE, COPS2, COPS3, COPS4, COPS5, COPS6, COPS7A, COPZ1, COPZ2, CORO1B, CORO1C, COTL1, COX20, COX4I1, COX5A, COX6C, COX7A2, COX7C, COXFA4, CPNE1, CPNE3, CPOX, CPQ, CPSF6, CPSF7, CRABP2, CRK, CRKL, CROCC, CRTAP, CRYAB, CRYZ, CS, CSDE1, CSE1L, CSK, CSNK2A2, CSNK2B, CSPG4, CSRP1, CSRP2, CSTB, CSTF3, CTHRC1, CTNNA1, CTNNA2, CTNNB1, CTNND1, CTPS1, CTSA, CTSB, CTSC, CTSD, CTSK, CTSL, CTSZ, CTTN, CUL2, CUL3, CUL4B, CUTA, CYB5A, CYB5B, CYB5R1, CYB5R2, CYB5R3, CYBRD1, CYC1, CYCS, CYFIP1, CYP51A1, CYRIB, CZIB, DAB2, DAD1, DARS1, DAZAP1, DBN1, DBNL, DCAF7, DCPH1, DCTD, DCTN1, DCTN2, DCTN3, DCTN4, DCUN1D1, DDAH1, DDAH2, DDB1, DDB2, DDOST, DDRGK1, DDX17, DDX18, DDX21, DDX27, DDX39B, DDX3X, DDX3Y, DDX46, DDX5, DDX50, DDX6, DECR1, DEK, DENR, DERL1, DERL2, DHRS7, DHX29, DHX30, DHX36, DHX9, DIABLO, DIMT1, DKC1, DLAT, DLD, DLG1, DLST, DNAJA1, DNAJA2, DNAJB1, DNAJB11, DNAJC10, DNAJC13, DNAJC2, DNAJC3, DNAJC8, DNAJC9, DNASE1L1, DNM1L, DNM2, DNPEP, DNPH1, DOCK7, DPM1, DPM3, DPP3, DPP4, DPP7, DPYSL2, DPYSL3, DR1, DRG1, DRG2, DSTN, DUSP3, DUT, DYNC1I2, DYNC1LI1, DYNC1LI2, DYNLL1, DYNLL2, DYNLT1, DYNLT3, EBNA1BP2, EBP, ECE1, ECH1, ECHDC1, ECI1, ECPAS, EDC4, EDF1, EDRF1, EEA1, EEF1B2, EEF1D, EEF1E1, EEF1G, EEF2, EFTUD2, EGFR, EHD1, EHD2, EHD3, EHD4, EIF1AD, EIF2A, EIF2AK2, EIF2B1, EIF2B3, EIF2S1, EIF2S2, EIF3A, EIF3B, EIF3D, EIF3E, EIF3F, EIF3G, EIF3H, EIF3I, EIF3J, EIF3K, EIF3L, EIF3M, EIF4A1, EIF4A2, EIF4A3, EIF4B, EIF4E, EIF4G1, EIF4G2, EIF4H, EIF5, EIF5B, EIF6, ELAVL1, ELMOD2, ELOB, ELOC, ELOVL5, EMC1, EMC10, EMC2, EMC7, EMC8, EMD, EML2, EML4, ENAH, ENG, ENO1, ENO2, ENOPH1, ENPP1, ENY2, EPB41L2, EPHX1, EPN3, EPPK1, EPRS1, ERAP1, ERC1, ERGIC1, ERGIC2, ERH, ERLEC1, ERLIN1, ERLIN2, ERMP1, ERO1A, ERP29, ERP44, ESD, ESYT1, ESYT2, ETF1, ETFA, ETFB, ETHE1, EWSR1, EXOC1, EXOC2, EXOC4, EXOC5, EXOC8, EZR, FABP5, FADS3, FAF2, FAH, FAHD1, FAM114A1, FAM120A, FAM162A, FAM3C, FAP, FARP1, FARSA, FARSB, FAS, FASN, FAT1, FAU, FBL, FBLIM1, FBLN1, FBLN2, FDFT1, FDPS, FEN1, FERMT2, FGF2, FH, FHL1, FHL2, FIS1, FKBP10, FKBP11, FKBP1A, FKBP2, FKBP3, FKBP4, FKBP7, FKBP9, FLII, FLNA, FLNB, FLNC, FLOT1, FLOT2, FN1, FN3KRP, FNTA, FSCN1, FSTL1, FTO, FUBP1, FUBP3, FUNDC2, FUS, FXR1, FXR2, FYCO1, G3BP1, G3BP2, G6PD, GAA, GABARAPL1, GADL1, GALE, GALK1, GALNS, GALNT2, GAMT, GANAB, GAPDH, GART, GBA1, GBE1, GBF1, GBP1, GCLM, GCN1, GDI1, GDI2, GET3, GFPT1, GFUS, GGCT, GGH, GIPC1, GIT2, GJA1, GLB1, GLG1, GLIPR2, GLMP, GLOD4, GLRX, GLRX3, GLS, GLT8D2, GLUL, GMDS, GMFB, GMPPA, GMPPB, GMPS, GNA13, GNAI1, GNAI2, GNAI3, GNAQ, GNAS, GNB1, GNB2, GNB4, GNG12, GNL1, GNL3, GNPDA1, GNPDA2, GNPNAT1, GNS, GOLGA2, GOLGB1, GOLIM4, GOLT1B, GOPC, GORASP2, GOT1, GPC1, GPD2, GPI, GPNMB, GPS1, GPX1, GPX4, GPX7, GPX8, GRB2, GREM1, GRHPR, GRN, GRPEL1, GRSF1, GSDME, GSK3B, GSN, GSPT1, GSPT2, GSS, GSTK1, GSTM2, GSTM3, GSTO1, GSTP1, GSTT1, GTPBP1, GTPBP4, GUK1, GUSB, GYG1, H1-0, H1-2, H1-3, H1-4, H1-5, H4C1, H6PD, HABP4, HACD3, HACL2, HADH, HADHA, HADHB, HAGH, HARS1, HAT1, HBA1, HDGF, HDLBP, HEATR1, HEBP1, HEBP2, HERC4, HEXA, HEXB, HGS, HIBADH, HINT1, HINT2, HK1, HK2, HLA-A, HLA-B, HLA-C, HLA-G, HM13, HMGA1, HMGA2, HMGB2, HMGCL, HMGN1, HMGN2, HMGN4, HMOX2, HNRNPA0, HNRNPA2B1, HNRNPA3, HNRNPAB, HNRNPC, HNRNPD, HNRNPDL, HNRNPF, HNRNPH1, HNRNPH2, HNRNPH3, HNRNPK, HNRNPL, HNRNPM, HNRNPR, HNRNPU, HNRNPUL1, HNRNPUL2, HOOK3, HP1BP3, HPRT1, HSD17B10, HSD17B12, HSD17B4, HSDL2, HSP90AA1, HSP90AB1, HSP90B1, HSPA13, HSPA2, HSPA4, HSPA5, HSPA6, HSPA8, HSPA9, HSPB1, HSPB6, HSPD1, HSPE1, HSPH1, HUWE1, HYCC1, HYOU1, IAH1, IARS1, IARS2, ICAM1, IDE, IDH1, IDH2, IDH3A, IDH3B, IDUA, IER3IP1, IFI16, IFIT5, IFT25, IGF2BP1, IGF2BP2, IGF2BP3, IGF2R, IGFBP4, IGFBP5, IGFBP7, IKBIP, IL13RA2, IL1RAP, IL1RAPL1, ILF2, ILF3, ILK, IMMT, IMPA1, IMPDH2, INA, INF2, INPP1, IPO5, IPO7, IPO9, IQGAP1, IRF2BPL, IRGQ, ISG15, ISOC2, IST1, ITGA1, ITGA2, ITGA3, ITGA5, ITGAV, ITGB1, ITGB3, ITGB5, ITGB6, JAK1, KANK2, KARS1, KATNAL2, KCTD12, KDELR1, KDELR3, KGD4, KHDRBS1, KHSRP, KIF5B, KLC1, KPNA2, KPNA3, KPNA4, KPNB1, KRT18, KTN1, KYAT3, LACTB, LACTB2, LAMB1, LAMC1, LAMP1, LAMP2, LAMTOR1, LAMTOR2, LAMTOR3, LANCL1, LAP3, LARP1, LARP4, LARS1, LASP1, LDHA, LDHB, LEMD2, LETM1, LGALS1, LGALS3, LGMN, LIMA1, LIMS1, LIMS2, LMAN1, LMAN2, LMCD1, LMF2, LMNA, LMNB1, LMNB2, LMO7, LMOD1, LONP1, LOX, LOXL2, LPP, LPXN, LRP1, LRPAP1, LRPPRC, LRRC15, LRRC27, LRRC47, LRRC59, LRRFIP1, LRRFIP2, LSM1, LSM12, LSM14B, LSM2, LSM3, LSM4, LSS, LTA4H, LUC7L, LUC7L2, LUC7L3, LXN, LYPLA1, LYPLA2, M6PR, MACF1, MACROH2A1, MAGT1, MAN2A1, MAN2B1, MAN2B2, MANF, MAP1A, MAP1B, MAP2K1, MAP2K2, MAP2K3, MAP4, MAP7D1, MAPK1, MAPK14, MAPK3, MAPRE1, MAPRE2, MARCKS, MAT2A, MAT2B, MATR3, MAVS, MBOAT7, MCAM, MCM2, MCM3, MCM4, MCM5, MCM6, MCM7, MCTS1, MDH1, MDH2, ME1, ME2, MEAK7, MEMO1, MESD, METAP1, METAP2, MFF, MFGE8, MGARP, MGAT1, MGLL, MGST1, MGST3, MICAL1, MIF, MINDY4, MINPP1, MLEC, MME, MMGT1, MMP14, MMP3, MMS19, MOGS, MOXD1, MPDU1, MPRIP, MPST, MRC2, MRGPRF, MRPL12, MRPL3, MRPL41, MRPS23, MRPS27, MRPS35, MRPS9, MRTO4, MSH2, MSH6, MSN, MSRB3, MT-ATP6, MT-ATP8, MT-CO2, MT-CO3, MTAP, MTCH2, MTDH, MTHFD1, MTHFD1L, MTHFD2, MTMR6, MTPN, MTRES1, MTREX, MTX1, MTX2, MVP, MYADM, MYBBP1A, MYDGF, MYG1, MYH10, MYH14, MYH9, MYL6, MYL9, MYO1B, MYO1C, MYOF, NAA15, NAA25, NAA50, NACA, NADSYN1, NAE1, NAGA, NAGK, NAGLU, NAMPT, NANS, NAP1L1, NAP1L4, NAPA, NARS1, NASP, NAXE, NBAS, NCBP1, NCEH1, NCK1, NCKAP1, NCLN, NCOA5, NCSTN, NDRG1, NDUFA10, NDUFA11, NDUFA13, NDUFA2, NDUFA5, NDUFA8, NDUFA9, NDUFAB1, NDUFB1, NDUFB10, NDUFB3, NDUFB4, NDUFB5, NDUFB7, NDUFB8, NDUFB9, NDUFS1, NDUFS2, NDUFS3, NDUFS5, NDUFS7, NDUFS8, NDUFV1, NDUFV2, NECAP2, NECTIN2, NEDD8, NEK7, NEK9, NES, NEXN, NFKB1, NFKB2, NHLRC2, NHP2, NIBAN1, NIBAN2, NIPSNAP1, NIPSNAP3A, NIT1, NIT2, NME1, NME3, NMT1, NMT2, NNMT, NNT, NOMO1, NONO, NOP10, NOP16, NOP2, NOP53, NOP56, NOP58, NPC1, NPC2, NPEPPS, NPLOC4, NPM1, NPM3, NPTN, NQO1, NQO2, NRBP1, NRDC, NRP1, NSDHL, NSF, NSFL1C, NSUN2, NT5C2, NT5E, NUCB2, NUCKS1, NUCLEOLIN, NUDC, NUDCD1, NUDT2, NUDT21, NUDT5, NUFIP2, NUMA1, NUP133, NUP205, NUP37, NUP43, NUTF2, NXF1, NXN, OAT, OCIAD1, OGA, OGDH, OLA1, OPA1, OPTN, OSBPL8, OSTC, OTUB1, OXCT1, OXSR1, P3H1, P3H2, P3H3, P3H4, P4HA1, P4HA2, P4HB, PA2G4, PABPC1, PABPC4, PABPN1, PACSIN2, PACSIN3, PAFAH1B1, PAFAH1B2, PAICS, PAIP1, PAK2, PALLD, PALM2AKAP2, PAPSS2, PARK7, PARP1, PARP4, PARVA, PAWR, PBDC1, PBXIP1, PCBD1, PCBP1, PCBP2, PCBP3, PCK2, PCMT1, PCNA, PCNP, PCOLCE, PCYOX1, PDAP1, PDCD10, PDCD11, PDCD5, PDCD6, PDCD6IP, PDGFRB, PDHA1, PDHB, PDIA3, PDIA4, PDIA5, PDIA6, PDLIM1, PDLIM2, PDLIM4, PDLIM5, PDLIM7, PDXK, PEA15, PEBP1, PEF1, PELP1, PEPD, PFDN1, PFDN2, PFDN4, PFDN5, PFDN6, PFKL, PFKM, PFKP, PFN1, PFN2, PGAM1, PGD, PGK1, PGLS, PGM1, PGM2, PGM3, PGRMC1, PGRMC2, PHB1, PHB2, PHGDH, PHLDA2, PHLDB1, PHPT1, PI4K2A, PICALM, PIGS, PIN1, PIN4, PIP4K2A, PITPNA, PITPNB, PITRM1, PKLR, PKM, PLAT, PLBD2, PLCD1, PLD3, PLEC, PLEKHA5, PLEKHO2, PLIN3, PLOD1, PLOD2, PLOD3, PLP2, PLPBP, PLPP1, PLPP3, PLS3, PML, PMM2, PMPCB, PNN, PNP, PNPO, POFUT1, POGLUT3, POLR2E, POLR2H, PON2, POR, PPA1, PPA2, PPFIBP1, PPIA, PPIB, PPIC, PPID, PPIF, PPIL1, PPIL3, PPM1F, PPM1G, PPME1, PPP1CA, PPP1CB, PPP1CC, PPP1R10, PPP1R12A, PPP1R18, PPP1R7, PPP2CB, PPP2R1A, PPP2R2A, PPP2R5D, PPP2R5E, PPP3CC, PPP5C, PPP6C, PPT1, PRAF2, PRCP, PRDX1, PRDX2, PRDX3, PRDX4, PRDX5, PRDX6, PREP, PRKACA, PRKACB, PRKACG, PRKAG1, PRKAR1A, PRKAR2A, PRKCA, PRKCSH, PRKDC, PRKG1, PRKRA, PRMT1, PRMT5, PRNP, PROCR, PRP4K, PRPF19, PRPF31, PRPF4, PRPF40A, PRPS1, PRPS2, PRR14, PRR14L, PRRC1, PRRC2A, PRRC2C, PSAP, PSAT1, PSIP1, PSMA1, PSMA2, PSMA3, PSMA4, PSMA5, PSMA6, PSMA7, PSMB1, PSMB2, PSMB3, PSMB4, PSMB5, PSMB6, PSMB7, PSMB8, PSMC1, PSMC2, PSMC3, PSMC4, PSMC5, PSMC6, PSMD1, PSMD10, PSMD11, PSMD12, PSMD13, PSMD14, PSMD2, PSMD3, PSMD4, PSMD5, PSMD6, PSMD7, PSMD8, PSMD9, PSME1, PSME2, PSME3, PSMG1, PSPC1, PTBP1, PTCD3, PTGES, PTGES3, PTGIS, PTGR1, PTGS1, PTGS2, PTK7, PTMA, PTPA, PTPN1, PTPN11, PTRH2, PTTG1IP, PUF60, PUM3, PURA, PURB, PVR, PWP1, PXDN, PXN, PYCARD, PYCR1, PYCR2, PYGB, PYGL, PYM1, QDPR, QPRT, RAB10, RAB13, RAB14, RAB18, RAB1A, RAB1B, RAB21, RAB23, RAB32, RAB34, RAB35, RAB3A, RAB3B, RAB3GAP2, RAB5A, RAB5B, RAB5C, RAB6C, RAB7A, RAB8A, RAB8B, RABL6, RACK1, RAD23B, RAI14, RALA, RALB, RALY, RAN, RANBP1, RANGAP1, RAP1A, RAP1B, RAP1GDS1, RAP2B, RARS1, RBBP4, RBBP7, RBFOX1, RBM12, RBM14, RBM25, RBM28, RBM3, RBM39, RBM4, RBM8A, RBPMS, RCC2, RCN1, RCN2, RCN3, RDH10, RDH11, RDX, RECK, RECQL, REEP5, RELA, RER1, REXO2, RFTN1, RGS10, RGS19, RHEB, RHOA, RHOC, RHOG, RIC8A, RMDN1, RMDN3, RNF114, RNH1, RNPEP, RNPS1, RO60, ROCK2, RP2, RPA3, RPE, RPF2, RPL10, RPL10A, RPL11, RPL12, RPL13, RPL13A, RPL14, RPL15, RPL17, RPL18, RPL18A, RPL19, RPL21, RPL22, RPL23, RPL23A, RPL24, RPL26, RPL26L1, RPL27, RPL27A, RPL28, RPL29, RPL3, RPL30, RPL31, RPL32, RPL34, RPL35, RPL35A, RPL36, RPL37, RPL37A, RPL38, RPL4, RPL5, RPL6, RPL7, RPL7A, RPL8, RPL9, RPLP1, RPLP2, RPN1, RPN2, RPS11, RPS12, RPS13, RPS14, RPS15, RPS15A, RPS16, RPS17, RPS18, RPS19, RPS2, RPS20, RPS21, RPS23, RPS24, RPS25, RPS27, RPS27A, RPS27L, RPS28, RPS29, RPS3, RPS3A, RPS4X, RPS4Y1, RPS5, RPS6, RPS6KA4, RPS7, RPS8, RPS9, RPSA, RRAS, RRAS2, RRBP1, RRM2, RRP12, RRP1B, RRP9, RRS1, RSL1D1, RSU1, RTCA, RTN3, RTN4, RTRAF, RUFY1, RUVBL1, S100A10, S100A11, S100A13, S100A16, S100A4, S100A6, SACM1L, SAE1, SAFB, SAMM50, SAP18, SAR1A, SAR1B, SARNP, SART1, SART3, SCAMP1, SCAMP2, SCAMP3, SCARB2, SCCPDH, SCFD1, SCP2, SCPEP1, SCRN1, SCYL1, SDC4, SDCBP, SDF2, SDF2L1, SDHA, SDHB, SEC11A, SEC13, SEC22B, SEC23A, SEC23B, SEC23IP, SEC24A, SEC24B, SEC24C, SEC24D, SEC31A, SEC61B, SEC62, SEC63, SEH1L, SEL1L, SELENBP1, SELENOM, SERBP1, SERPINB1, SERPINB2, SERPINB6, SERPINB8, SERPINB9, SERPINE1, SERPINE2, SERPINH1, SF1, SF3A1, SF3A3, SF3B2, SF3B3, SF3B4, SF3B6, SFN, SFPQ, SFXN1, SFXN3, SGCD, SGCE, SGSH, SGTA, SH3BGRL, SH3BGRL3, SH3GL1, SH3GLB1, SH3KBP1, SHMT2, SKIC2, SKIC3, SKIC8, SKP1, SLC12A4, SLC12A9, SLC16A1, SLC16A3, SLC1A4, SLC1A5, SLC25A1, SLC25A11, SLC25A12, SLC25A24, SLC25A3, SLC25A4, SLC25A5, SLC25A6, SLC2A1, SLC30A7, SLC35F6, SLC38A2, SLC39A14, SLC39A7, SLC3A2, SLC44A2, SLC4A7, SLC5A3, SLC75A1, SLC7A1, SLC7A5, SLIRP, SLIT2, SLK, SMC3, SMU1, SNAP23, SNAP29, SND1, SNRNP200, SNRNP70, SNRPA, SNRPA1, SNRPC, SNRPD1, SNRPD2, SNRPD3, SNRPE, SNRPF, SNTB2, SNX1, SNX12, SNX18, SNX2, SNX4, SNX5, SNX6, SNX9, SOD2, SOD3, SORBS3, SORD, SPAG9, SPARC, SPART, SPATS2L, SPCS2, SPCS3, SPHK1, SPR, SPTAN1, SPTBN1, SPTLC1, SQOR, SQSTM1, SRC, SRI, SRM, SRP14, SRP54, SRP68, SRP72, SRP9, SRPK1, SRPRA, SRPRB, SRRM1, SRRM2, SRRT, SRSF1, SRSF10, SRSF2, SRSF3, SRSF4, SRSF5, SRSF6, SRSF7, SRSF9, SSB, SSBP1, SSR1, SSR3, SSR4, SSRP1, STAM, STAT1, STAT3, STAU1, STIM1, STIP1, STK24, STMN1, STMN2, STOM, STOML2, STRAP, STT3A, STT3B, STX12, STX4, STX5, STX7, STXBP1, STXBP3, SUB1, SUCLA2, SUCLG1, SUCLG2, SUGT1, SULF1, SUMF1, SUMF2, SUMO2, SUMO3, SUMO4, SUN2, SUPT16H, SURF4, SWAP70, SYAP1, SYNCRIP, TAF15, TAGLN, TAGLN2, TAGLN3, TALDO1, TAP2, TAPBP, TARDBP, TARS1, TAX1BP3, TBC1D23, TBCA, TBCB, TBCD, TBL2, TCERG1, TCIRG1, TCOF1, TCP1, TECR, TES, TFAM, TFG, TFPI2, TFRC, TGFB1I1, TGFBI, TGM2, TGOLN2, THOC3, THOP1, THRAP3, THUMPD1, THY1, TIGAR, TIMM13, TIMM44, TIMP1, TIMP3, TIMP4, TIPRL, TJP1, TKFC, TKT, TLN1, TM9SF1, TM9SF2, TM9SF3, TM9SF4, TMA7, TMC1, TMCO1, TMED1, TMED10, TMED2, TMED4, TMED5, TMED7, TMED9, TMEM109, TMEM119, TMEM14C, TMEM165, TMEM167A, TMEM205, TMEM263, TMEM33, TMEM41B, TMEM43, TMEM65, TMOD3, TMPO, TMTC3, TMX1, TMX2, TMX3, TMX4, TNC, TNPO1, TNPO3, TOLLIP, TOMM22, TOMM34, TOMM70, TOP2B, TOR1A, TOR1AIP1, TOR1AIP2, TP53BP1, TP53I11, TP53I3, TPBG, TPD52L2, TPI1, TPM1, TPM2, TPM3, TPM4, TPP1, TPP2, TPR, TPT1, TRA2A, TRA2B, TRAM1, TRAP1, TRIM23, TRIM25, TRIM28, TRIM56, TRIOBP, TRIP10, TRIP11, TRIP12, TRMT10C, TRMT112, TRPM6, TSG101, TSLIG3A, TSLIG3B, TSN, TSPAN9, TSPO, TSR1, TST, TTLL12, TTN, TUBA1A, TUBA1B, TUBA1C, TUBA4A, TUBAL3, TUBB, TUBB2A, TUBB2B, TUBB3, TUBB4B, TUBB6, TUBB8, TUBG1, TUFM, TWF1, TWF2, TXLNA, TXN, TXNDC12, TXNDC17, TXNDC5, TXNL1, TXNRD1, TYMP, TYMS, U2AF1, U2AF2, UACA, UAP1, UBA1, UBA2, UBA5, UBA6, UBAP2L, UBE2I, UBE2K, UBE2L3, UBE2M, UBE2V1, UBE2V2, UBE2Z, UBFD1, UBR4, UBXN4, UCHL1, UCHL3, UFC1, UFD1, UFL1, UFM1, UFSP2, UGDH, UGGT1, UGP2, UHRF1, ULBP1, UMPS, UNC45A, UPF1, UQCR10, UQCRB, UQCRC1, UQCRC2, UQCRQ, UROD, USO1, USP14, USP5, USP7, USP9X, UTRN, UTS2, VAMP5, VAMP7, VAPA, VAPB, VARS1, VASP, VAT1, VBP1, VCL, VCP, VDAC1, VDAC2, VDAC3, VIM, VKORC1, VKORC1L1, VMP1, VPS25, VPS26A, VPS26C, VPS28, VPS29, VPS35, VPS4B, VTA1, WARS1, WASF2, WASHC4, WASHC5, WBP1, WDFY1, WDR1, WDR18, WFS1, WLS, WNT5A, XPNPEP1, XPO1, XPOT, XRCC5, XRCC6, XRN2, YAP1, YARS1, YARS2, YBX1, YBX3, YIF1A, YIPF4, YIPF5, YKT6, YWHAB, YWHAE, YWHAG, YWHAH, YWHAQ, YWHAZ, ZBTB7C, ZC3H15, ZC3HAV1, ZC3HAV1L, ZEB1, ZFP64, ZMPSTE24, ZNF326, ZYX

Column: elife-57861-supp2.xlsx-Human_MG_proteins-Gene_names
Caption: This yielded 206 human and 117 T. gondii proteins bearing an N-terminal MG motif (**Supplementary file 2**)  related to Figure 2.Identification of myristoylated proteins and myristoylated peptides in T. gondii. Sheet 1: Toxoplasma proteins bearing the MG motif. Sheet 2: Substrates significantly enriched with Trypsin reagent (2). Sheet 3: Substrates selected based on fold change in YnMyr/Myr enrichment with TEV reagent (3). Sheet 4: Myristoylated peptides found with Trypsin reagent (2). Sheet 5: Myristoylated peptides found with TEV reagent (3). Sheet 6: Human proteins bearing the MG motif. Sheet 7: Human substrates significantly enriched with Trypsin and TEV reagents
Genes (195): AIFM2, AK3, AKAP12, ANKIB1, ANXA11, AP1AR, ARF4, ARF5, ARF6, ARL1, ARL3, ARL4C, ARL5A, ARL5B, ARMC9, ATP1A1, ATP2B1, ATP2B4, BAALC, BASP1, BCLAF1, BORCS5, C1orf21, CACTIN, CAV2, CCNY, CCNYL1, CD151, CD59, CD81, CD82, CDCA3, CHCHD3, CHCHD6, CHMP6, CHP1, CLN3, CTSC, CYB5R1, CYB5R3, CYRIB, CZIB, DCAF11, DCUN1D3, DDAH2, DDOST, DDX46, DEGS1, DESI2, DHX9, DMAC1, DUSP22, DYM, EEF1B2, ERO1A, FADS2, FARP1, FBXO17, FKBP1A, FLOT2, FLRT2, FMN2, FMNL1, FMNL2, FYN, GAPDH, GCLM, GLIPR2, GNA11, GNAI1, GNAI2, GNAI3, GNAO1, GNAS, GNB1, GOLIM4, GORASP1, GORASP2, GPR176, GSDMD, GSTK1, HCCS, HSD17B4, HSP90AA1, IGF2R, IGSF8, IL17RA, KIAA0753, LAMTOR1, LANCL2, LRRC57, LYN, MARCKS, MARCKSL1, MCAM, MEAK7, MGRN1, MICB, MRC2, MTARC2, MTHFD1L, NCALD, NCS1, NDUFAF4, NDUFB7, NIBAN1, NIBAN2, NOL3, NPHP3, NUDC, NUTF2, OGFRL1, PAFAH2, PCBP2, PCMTD1, PCMTD2, PCYOX1, PDE8A, PIK3R4, PLGRKT, PLOD2, PPM1A, PPM1B, PPM1G, PPP3R1, PRDX5, PRKAB1, PRKAB2, PRKACA, PRKACB, PRKACG, PRMT1, PSMC1, PTGFRN, PTK7, RFTN1, RNF11, RNF141, RP2, RPL10, RPL15, RPL18, RPL27, RPL5, RPL8, RPS13, RPS17, RPS23, RPS29, RPS8, RTN2, S1PR2, SAMM50, SCARB1, SCARB2, SCYL3, SEC61A1, SERINC1, SERINC3, SLC16A3, SLC30A1, SLC39A1, SLC44A1, SLC44A2, SLC49A4, SLC75A1, SLC7A1, SPPL2A, STBD1, SURF4, SVIP, TICAM2, TMEM106A, TMEM106B, TMEM106C, TMEM123, TMEM181, TMEM219, TOMM40, TPP1, TSPAN3, TUSC2, TXNRD1, UBTD1, UBTD2, UQCRQ, USP32, VKORC1, YARS1, YES1, YWHAH, ZDHHC6, ZMPSTE24, ZNRF2, ZZEF1

Column: elife-57861-supp2.xlsx-Human_substrates-Gene_names
Genes (97): AIFM2, AKAP12, ANKIB1, ARF4, ARF5, ARF6, ARL1, ARL5A, ARMC9, BASP1, BORCS5, CAV2, CD151, CD81, CD82, CHCHD3, CHCHD6, CHMP6, CHP1, CYB5R3, CYRIB, DCUN1D3, DDX46, DEGS1, DUSP22, DYM, FLOT2, FMNL2, FYN, GLIPR2, GNA11, GNAI1, GNAI2, GNAI3, GNAO1, GOLIM4, GORASP1, GORASP2, HCCS, IGSF8, LAMTOR1, LRRC57, LYN, MARCKS, MARCKSL1, MEAK7, MGRN1, MICB, MTARC2, NCALD, NCS1, NDUFAF4, NDUFB7, NIBAN1, NIBAN2, NOL3, OGFRL1, PCMTD1, PIK3R4, PLGRKT, PPM1A, PPM1B, PPM1G, PPP3R1, PRKAB1, PRKAB2, PRKACA, PRKACB, PRKACG, PSMC1, PTGFRN, PTK7, RFTN1, RNF141, RP2, RPL27, RPL8, S1PR2, SAMM50, SCARB1, SCARB2, SERINC1, SERINC3, SLC16A3, SLC30A1, SLC44A1, SLC44A2, SLC7A1, STBD1, SURF4, TMEM106B, TMEM106C, TSPAN3, UBTD1, UBTD2, YES1, ZNRF2
